Gene lists read by software from the paper's tables and supplementary files (Rummagene). Names were converted to human gene symbols, whatever the organism studied; row order is not kept.

Genes (16): AMACR, ARID4A, ATP10B, CCDC7, DEDD2, KIF11, NPTX2, PCSK5, PDE3A, PIP5K1B, PLEKHG1, PLEKHS1, SMYD3, SPOCK3, TLR5, WASL
Column: MNFR-69-e70158.nxml-TABLE_4-nearest_gene

Paper: PMC12538526
